Paper: PMC4869893
Source: Rummagene, which extracts columns of genes from supplementary tables. Genes are given as human symbols even where the study used another organism, and not in the table's order.

Column: NIHMS66779-supplement-TableS2.xlsx-Deregulated_pathways-Unnamed_0
Caption: L1601PΔP T-ALLs (figure 3C, left). Differentially expressed genes between DNMT3AR882H Tet2−/− and Tet2+/+ thymocytes (**Table S2**)
Genes (261): PTPRN2 SOAT2 ITGA3 IL9R REEP1 GABBR1 OSBPL1A AHNAK EPHX1 NR3C2 ARFGEF3 AMOTL1 VRTN MCTP2 GATM GABARAPL1 SCN4B LONRF3 CACNA1E ASNS HOOK1 ARMCX4 LARGE1 ADAM12 FBXO30 CD200 TMEM132B PTK2 MAPK11 CCDC33 TLE4 APPL2 DSTYK ADAMTS6 ARL5C B3GNT5 CPEB2 GML ASAH2 FZD10 APCDD1 EID2 ASAP2 EMP1 NPHS2 SMOC1 CACNA1C CACNA1D DHRS3 KDM5B SDR42E1 SLCO3A1 PDE5A OPRK1 PDE8A ATP11A PCBP3 TES ITGA9 TNFAIP2 CAMKV TCF7L2 FAM174B MTFP1 CD72 DNTT TET2 TBX6 NLN PAK6 ADGRL2 GLIS3 NEURL1B NOTCH1 GPC2 PIP4K2A HEYL CD69 MCUB PKDCC TPD52 CSGALNACT1 BCL6 TSPAN9 ARHGEF5 ABCA1 TRIM36 CDKL5 MDFIC LAMB2 HMGN3 TOX3 MYL4 GDA PCSK1 LY6K INSL5 CEP15 ST18 GLCCI1 BEX1 DENND5A WLS TMEM176B LAMC1 ARHGAP32 CELA1 SYK CHL1 SPSB4 DNAAF1 EXOC6B TAF9B NHSL1 FRY ESRP2 CHRNB1 MAML2 STX7 FAM184A IL17RE PRDM16 KLC3 CAP2 PDZD4 ZCCHC12 OTUD1 NECTIN3 ALPL LCA5 KLK8 MAST4 CSNK1E GNAQ INPPL1 RETREG1 SVEP1 SMOX TEX15 CNN3 DACT1 RYR2 RBM24 AP3M2 KLHL7 LIPH DSEL SDC1 RFLNB LHFPL3 MCF2L WDR25 CHRNA9 S100A10 KANK4 FOXB1 BST1 MACROD2 SLC6A19 IL4R PACSIN1 HEXA LSP1 FNBP1L IDI2 TBC1D4 BCAT1 DTX1 PRKCZ FAM110B CCR9 TLE1 IL1RAP ST6GAL1 ALPK1 INPP4B CPSF4L NCALD BASP1 CD160 ERRFI1 ARHGEF10L OIT3 RASGRF2 SYDE2 PWWP3B PLXDC2 EXOC3L4 SLC27A6 CYB561 NECAB1 CDH22 RGMB DUSP16 PPFIBP2 ELFN2 PLOD2 LAIR1 NYNRIN GREB1 POGLUT3 RAP2A RASGRP1 GRAMD1B DNAI4 ARID5B ZBTB20 DECR2 RAB6B FBP1 PPFIBP1 BBS7 LYL1 TDRD5 PLAC8 ARMCX2 PDE4B MYCN JDP2 DGKG CHAC1 ZNF418 PRRG4 PSD3 PIP5K1B ADGRG5 PATJ ARHGAP29 EEPD1 CA12 NAB2 LIFR KIFAP3 SYTL2 FBLN1 DNAJB13 ZFP28 C3 ARAP2 PTPDC1 GPRASP2 ARHGAP24 ADGRA3 SLC45A3 FGFR2 CENPV STAG3 DDC ABI2 TRNP1 HOXA7 ZNF227 EFNB1 CLIP2 TRIM2 PBX3 GCNT4 REPIN1 SLC49A4 TMIE GFRA1
